Paper: PMC8159732
Gene lists read by software from the paper's tables and supplementary files (Rummagene). Names were converted to human gene symbols, whatever the organism studied; row order is not kept.

Column: 41380_2020_Article_998.nxml--Variable
Caption: antigens, CRMP1 had the strongest correlation with ADOS severity, with an odds ratio of 2.**3**  Ordinal logistic regression for ADOS severityCRMP1CRMP2GDALDHALDHBNSESTP1YBOX
Genes (7): LDHB, DPYSL2, GDA, SULT1A1, ENO2, CRMP1, LDHA
